Gene lists read by software from the paper's tables and supplementary files (Rummagene). Names were converted to human gene symbols, whatever the organism studied; row order is not kept.

Genes (6): C6, C5, C4A, C7, C2, C3
Column: 42003_2025_Article_8945.nxml-Table_2-Control

Paper: PMC12669680
